Gene lists read by software from the paper's tables and supplementary files (Rummagene). Names were converted to human gene symbols, whatever the organism studied; row order is not kept.

Genes (11): FES, DGKG, ACKR3, CLU, CALB1, GHR, CHST12, NHLRC1, CMA1, GATA3, CYP1A1
Column: 1741-7007-10-12-S6.PDF-1-Data_set
Caption: the topology of the main supertree under the optimal evolutionary model (see Additional file **6**)  Additional file 6Optimal models of evolution for the 74 gene data sets for the relDate analyses. Analyses used autoMT.pl in conjunction with PhyML ([125,126]; nonclock analyses) and PAUP* (clock analyses). An asterisk behind the likelihood ratio test P value indicates that the data set did not evolve according to a strict molecular clock at the 0.05 level (corrected for multiple comparisons)  Click here for file

Genes (12): MT-CO2, MT-CO1, HK1, MT-ND1, MT-CYB, MT-CO3, MT-ND2, MT-ATP6, GNB1, MT-ND3, GNAZ, MT-ATP8
Column: 1741-7007-10-12-S6.PDF-2-Data_set

Genes (7): PNOC, SRY, SERPINA7, RBP3, TCP1, RAG2, PLP1
Column: 1741-7007-10-12-S6.PDF-5-Data_set

Genes (6): VTN, VWF, ZFX, ZFY, VANGL2, TTR
Column: 1741-7007-10-12-S6.PDF-6-Data_set

Paper: PMC3307490
